Paper: PMC9690081
Gene lists read by software from the paper's tables and supplementary files (Rummagene). Names were converted to human gene symbols, whatever the organism studied; row order is not kept.

Column: genes-13-02157.nxml--Unnamed_0; genes-13-02157.nxml--Unnamed_5
Caption: **Table 7**  Genomic organization and expression profile of the mitochondrial protein-coding genes in Ruditapes philippinarum and R. variegatusGeneNameCOX1ND1ND2COX2CYTBATP8ND4ATP6ND3ND5ND4LND6COX3
Genes (13): MT-CO3, MT-CO1, MT-ATP6, MT-ND1, MT-ND4, MT-ATP8, MT-ND4L, MT-ND5, MT-ND3, MT-ND6, MT-CO2, MT-ND2, MT-CYB
